Paper: PMC12474232
Source: Rummagene, which extracts columns of genes from supplementary tables. Genes are given as human symbols even where the study used another organism, and not in the table's order.

Column: vetsci-12-00891.nxml-Table_2-Investigated_Marker
Genes (5): HMOX1, FASN, SOD3, ACACA, IL6
